Paper: PMC12849160
Source: Rummagene, which extracts columns of genes from supplementary tables. Genes are given as human symbols even where the study used another organism, and not in the table's order.

Column: 40359_2025_Article_3796.nxml-Table_2-Variable; 40359_2025_Article_3796.nxml-Table_3-Variable
Genes (6): CP, CRYGD, OXT, RGN, SERPINB3, UCN
